Paper: PMC8385246 (part 2 of 2)
Source: Rummagene, which extracts columns of genes from supplementary tables. Genes are given as human symbols even where the study used another organism, and not in the table's order.

Column: mmc3.xlsx-ILC3s_of_CRC_tissue-Unnamed_7
Genes (380): ANKRD28 OLFM4 GOLIM4 NEU1 TIPARP DYNLT3 SYNE2 ING2 CAMTA1 RNF19A IRF7 HHEX COQ8A HSPA6 PHF20 ST3GAL5 FOSL2 GPR82 KIR2DL4 ATF5 LCP2 RASD1 IPCEF1 NFKB1 MAF AHSA1 NPC2 IL18R1 HLA-DRB1 AQP3 GNLY NR4A3 SVIL PITPNC1 GPR171 SCPEP1 IFITM1 ARHGAP9 TSPAN15 CTBP2 DOK2 CCR7 CBLB RALGAPA1 MRPL1 JUN MYC TSC22D1 CLEC11A HSPA1A IGFBP7 WIPF1 ECI2 IGFBP4 TNFRSF4 RNF144B ARHGEF3 NR1D2 YBX3 ARL4A CMTM6 PTPN22 CAST BAG3 HPGD KRT86 KLF4 CST7 CTSH CCDC107 RUNX3 XCL2 SH2D2A TNFRSF25 SHD SOD1 PFKFB3 ELAPOR1 EREG IKZF3 PARP8 CRIP1 LGALS1 CD7 PDZK1 CORO1A LRRC75A BMP2 SMAP1 CCNG2 TLE4 SAMD3 NUTF2 TRABD PIP4K2A HIPK1 RAB21 CYB561A3 RGS2 IGF2BP2 LRRC25 SPART MYO1B PRPF6 SYTL3 CHORDC1 C20orf204 CITED2 BCL2A1 CRYBG1 LTC4S FAM241A RANBP2 CYP1B1 DUSP4 ITM2A CYP26C1 KIT MED13L HSPA1B SOX4 RILPL2 PHLDA1 PDE3B HSPH1 TTN HLA-DQB1 MATK SORL1 CD99 DST SH3KBP1 PIK3R1 CD247 IFITM2 AAK1 CD3E TES HCST CHN1 SELL PIGT PTGS2 LST1 TIFA GDE1 HSPB1 TMEM138 TXN KLRD1 METRNL BIRC3 ZFP36L1 TAMALIN IFNGR1 CAT BCAS1 KRT7 NDEL1 B3GNT7 SPINK2 RPS4Y1 SMARCA2 NINJ1 DNAJB12 PHACTR2 APP TNFRSF1B HADH CA2 GZMB C17orf67 HLA-DQA2 CYTIP KCTD9 EMP3 VPS37B EPB41L2 CNST TNFSF11 PAK1 PGM2L1 CD38 CEP83 FURIN TNFSF13B ITGA4 SKAP2 CBLL1 HLA-DPA1 ZFAND2A PLAC8 PRKG1 B4GALT1 RBBP8 RBPJ TRAM2 RERE IER5 EML4 C1orf162 CLIC3 ARHGAP5 CCDC88A CEBPB CXCL8 S100A10 BEX3 SERPINH1 CD83 ITM2C FKBP4 NKIRAS1 USP46 RHOB ZFAND5 NKG7 PEBP1 DEDD2 NFIL3 RIPOR2 MRPL18 GPCPD1 ZNF217 ENPP1 KRT81 S100B IFI16 MACROH2A1 PDE7A CEMIP2 ARAP2 LITAF SLC8A1 SCX ICOS ISG20 PDCD4 RAB9A TOB1 MEF2A CTSD NCOR2 COTL1 AHR PRR5 FAM177A1 ETS2 PTP4A1 MYB MCTP2 JMY ANP32E CD81 AHI1 PRNP NRP1 C16orf54 ZNF503 TRAF4 LRRFIP2 MLEC CTSW IFITM3 TOX2 SLFN5 CPNE7 S100A4 SLA2 DNAJB4 SH3BP4 EEF2 ELOVL5 SMC4 TNFSF4 HIVEP1 PRMT9 MEF2C CCL20 NFE2L2 HLA-DMA ST3GAL1 TXNIP ALDOC LTB ABCG2 AFF3 LONRF2 CRTAM JAML XCL1 DDHD1 ITGAX CD55 SMIM3 NAP1L1 GIMAP7 IL1R1 SEMA4D RORA EVL BHLHE40 CCL4 REEP3 IRF4 CCL5 GLUL CTNNB1 IL4I1 MPV17L RNF19B NR1D1 FXYD7 PPFIBP1 CD74 ARHGAP10 IL23R CASP3 SAMSN1 GNAS ZBTB16 RGS16 AIF1 NCOA7 MAST4 KMT2C LAT2 CXCL2 NRIP1 STK4 HLA-DPB1 KLRC2 ADAM10 SELENOS PLAAT4 KLRF1 PRF1 DNAJB1 STMN1 PIM3 CACYBP HLA-DRA PCDH9 VEGFA CCDC141 EFHD2 COXFA4L3 HLA-DQA1 SKIL DHRS3 CCR6 ATP1B3 CLEC2D CITED4 HOPX CNOT6L LMO4 BIN1 CAMK4 ARRDC3 APOBEC3G MAN1A1 IRF8 PSTPIP2 CD300LF NCR3 IL2RB TLE1 ADGRD1 RORC ARHGAP20 SNX18 NDFIP1 DNAJA4 NPPC SLC43A2 SSH2 SDC4 FCER1G PLXDC1

Column: mmc3.xlsx-ILCs_subsets_of_normal_blood-Unnamed_0
Genes (328): ITGB1 POLR2L OXNAD1 FKBP2 NCK2 WHAMM GIMAP4 CD27 GSTK1 C16orf54 IKZF3 SLC2A4RG NIBAN1 HMGN3 HERPUD1 MAP3K8 SELL PPP3CA ITM2C SRGAP3 HLA-DRA MGAT4A GZMK TSPAN4 SSBP2 RIC3 CSRNP1 NFKBIA FCER1G DDIT4 HMGB2 PKIB C12orf75 PTGDR2 GLIPR2 RPS6KA3 NINJ1 TIMP1 LBH CCL5 ZFP36L1 MBOAT2 NT5C GNLY MID1IP1 CDC42SE1 LDHB VAV3 PPP1R15A SLC25A33 IGFBP4 LY6E TMEM123 SEC14L1 SMCHD1 TPM4 PRNP ZFP36 TES BTG2 TNFSF8 FOSL2 PTH2 FXYD7 LGALS1 FOXP1 TNFRSF4 PIK3R1 AFF3 TMEM107 IFITM2 SEC61G MAL ARRDC2 CFAP36 FXYD1 MEF2A UNC93B1 AP3M2 GLRX RASSF1 TRABD2A ANXA11 TMIGD2 CHD9 HOPX PDE4D ERN1 TRABD LTC4S CD55 PTP4A3 COL9A2 SYTL1 FOSB C11orf21 ARID5B LMO4 CD3D LEF1 CCND2 SELENOS IL32 SLC16A3 NCOA7 MT1X SEC11C C1orf56 BZW1 RHOB SOX4 AREG PITPNC1 PLAAT3 MXD1 SCART1 IRF1 TNFAIP3 RIN3 GZMM SAMD3 PASK FAM107B TLE4 PTGER2 CD3G ITK CCR7 PMAIP1 C19orf33 IGFBP7 BCL11B NFKBID ZNF3 TAGLN2 TMEM258 CST7 IL10RA CTNNB1 CLIC1 PPP2R5C METRNL MYADM PRDM1 NOSIP LCK ZMIZ1 PTCH2 CAPN12 SLC39A10 NDUFC1 CST3 CD7 EVA1B KLRG1 FRY CD3E COTL1 GATA3 TUBB VSIR CAMK1 RTN4 NPDC1 TCIRG1 SCN1B KLF10 MEF2C NCOR2 RAB8B GPX4 GIMAP7 IER2 TSHZ2 HPGDS TMEM273 SYNE2 LAPTM5 NSMCE3 ISG20 TAMALIN MACROH2A1 BHLHE40 STARD10 SEC61B DNAJB1 MT2A WDR74 MAP1LC3B NXT1 GADD45G TMX4 LAT2 ZNRD2 CLIC3 KLRB1 CD8A CMTM6 LATS2 PRR7 MCUB BST2 PDLIM5 SELENOM CD69 GPR65 PDE3B CCNG2 ANXA1 ARL4A XCL2 ALOX5AP RBM8A CORO1B MAFF FYB1 SEC11A HES4 RORA EMP3 P4HB CD164 PPA1 SNX6 CANX CD6 SSR4 TLN1 ANXA2 GADD45A PPIB SDR42E2 PDCD4 CLEC2D PHTF2 NFKB1 TTN GZMA GSN FOXN3 TNFRSF25 EEF2 IL18R1 RGS1 BBLN TNFRSF18 HPGD SUN2 CCDC71L UBE2Q2 DNAJA1 VAMP8 CARD19 TSPAN2 RRBP1 SPRY1 LITAF SFXN1 PYHIN1 CD2 CAMK4 CD5 TYROBP SPINK2 CKLF LYAR SOD1 RPS4Y1 XCL1 ITM2A RAP1B PIM3 KIT NAMPT PPP1R9A LST1 TOX2 RCAN3 KIF2A RGS10 SESN3 IL1R1 ITGAM CAPG PTGER4 PPP1R14B SVIL CTSW NCALD CD63 IQGAP1 MPG PTPRC AK5 KLRC1 IFITM3 HSH2D PTGDR FYN CORO1A CD8B SPECC1 HAPLN3 NELL2 TKT RAB8A RGCC ID2 FXYD5 WDR83OS AHI1 SKAP2 CXXC5 ARPC1B LDHA TUBB4B CYTIP LTA4H CD74 MAF RUNX3 CDKN2D LEPROTL1 AIF1 FOS TSPAN32 RAB11FIP1 HLA-DPB1

Column: mmc3.xlsx-ILCs_subsets_of_normal_blood-Unnamed_7
Genes (327): PPA1 SLC25A33 UBE2Q2 FOS GPX4 CORO1A TMEM258 IRF1 SNX6 MBOAT2 TNFRSF4 FCER1G TNFRSF18 RAP1B VSIR PTGER2 SEC11C RAB11FIP1 NFKB1 TTN SDR42E2 COTL1 LAT2 IKZF3 RIC3 TAGLN2 NELL2 HLA-DRA GZMA HERPUD1 LATS2 PTPRC SLC2A4RG IER2 CORO1B TYROBP CD69 GADD45A LDHB VAV3 LST1 CTNNB1 TCIRG1 LEF1 SELENOS EVA1B FAM107B ITGB1 IFITM3 TIMP1 NCALD TSPAN2 IFITM2 SCART1 TSPAN4 MCUB PPP1R9A CD27 RAB8B MYADM SAMD3 DNAJA1 HMGN3 CKLF SEC11A XCL1 NOSIP FOSB HSH2D HAPLN3 LBH ITGAM FXYD1 NT5C SLC39A10 CXXC5 LEPROTL1 RCAN3 PTGER4 BBLN CHD9 PMAIP1 DNAJB1 TOX2 KIT CD3D RAB8A WDR83OS HOPX NFKBID ZNRD2 CLIC1 SUN2 CD8B UNC93B1 MGAT4A CST3 SPRY1 HLA-DPB1 TLN1 ID2 NIBAN1 MAFF ARRDC2 CAMK1 IL10RA RGS10 CD5 LY6E CCDC71L CAPG PDCD4 PYHIN1 EMP3 TMEM123 NSMCE3 METRNL SKAP2 LITAF SPINK2 GZMM CFAP36 PRNP ARID5B PTGDR2 GADD45G RGS1 GPR65 WHAMM RHOB C12orf75 GZMK KLRC1 GSN LGALS1 ZNF3 PIK3R1 SCN1B TUBB CDC42SE1 EEF2 MAP3K8 RPS6KA3 LMO4 KLRB1 IL18R1 SSBP2 NFKBIA CCL5 SLC16A3 LTA4H SEC61B VAMP8 PITPNC1 NCOR2 LAPTM5 TNFAIP3 MT1X C19orf33 TRABD2A MEF2A CYTIP PASK CCR7 PDE4D BHLHE40 RRBP1 CD63 PTCH2 CST7 CLEC2D CD3G ISG20 COL9A2 SELENOM PTGDR XCL2 SRGAP3 CCND2 CD164 GLIPR2 CAPN12 CCNG2 PLAAT3 TMEM273 ZFP36 CD6 RBM8A C1orf56 PDE3B C11orf21 CD3E SSR4 ARL4A FXYD7 MAF FKBP2 PTH2 AP3M2 LYAR ZFP36L1 RASSF1 GLRX NDUFC1 NAMPT FOXN3 AK5 RIN3 PPP1R15A TNFSF8 CMTM6 SOX4 PRDM1 SESN3 TPM4 TSPAN32 C16orf54 SPECC1 WDR74 TLE4 HES4 FYN RUNX3 FYB1 TKT TMIGD2 BTG2 GNLY TMX4 MAL ANXA2 KLRG1 HMGB2 LCK TMEM107 SEC61G ERN1 PIM3 CTSW CANX FRY SVIL SFXN1 CSRNP1 SMCHD1 RPS4Y1 DDIT4 SELL TRABD CAMK4 HPGDS SEC14L1 PKIB NCOA7 PHTF2 ALOX5AP GIMAP7 PDLIM5 CD55 FXYD5 PPP3CA LDHA GATA3 TES CARD19 SYTL1 ITM2C IGFBP4 SOD1 MXD1 P4HB ITM2A ARPC1B BCL11B KLF10 GIMAP4 PTP4A3 NINJ1 TSHZ2 AHI1 ZMIZ1 KIF2A OXNAD1 CD74 BZW1 RGCC TNFRSF25 NXT1 AFF3 RORA HPGD PRR7 SYNE2 ANXA1 MAP1LC3B MT2A IL1R1 CLIC3 MACROH2A1 CD7 CD8A CDKN2D MPG MID1IP1 IQGAP1 TUBB4B AREG BST2 CD2 FOSL2 IL32 MEF2C IGFBP7 STARD10 PPP2R5C PPIB NPDC1 AIF1 ITK TAMALIN LTC4S NCK2 RTN4 GSTK1 POLR2L PPP1R14B FOXP1

Column: mmc3.xlsx-ILCs_subsets_of_CRC_blood-Unnamed_0; mmc3.xlsx-ILCs_subsets_of_CRC_blood-Unnamed_7
Genes (347): HSPE1 REL XCL2 SPECC1 TNFRSF4 USP46 PKIB GZMK CARD19 CD3G ID2 VAV3 SLAMF1 BATF TKT SGK1 MGAT4A LGALS1 HSPD1 HLA-DRB1 CCL5 CYTIP FOXN3 SEC61G PCSK7 MCUB LCK LGALS3 ZBTB16 LDHB IL10RA TNFRSF1B C11orf21 KLRG1 PTGER2 HCST BHLHE40 CD84 PASK CD5 MAP3K8 ZNF101 IFITM3 RASSF8 BTG3 MT1X HLA-DPA1 CTSW PRNP CLIC1 FOXO1 SCN1B TMIGD2 TXK AK5 IFI16 FAM107B SELENOK NOSIP CD6 CDKN2D GPR65 NINJ1 TRMT10C CCDC167 GCHFR HSH2D SUN2 DNAJB1 PYHIN1 HERC5 STX2 TMEM238 NOP58 NAP1L4 NXT1 AREG P4HB SLA CDC42SE1 IRS2 SKAP2 PPIB SESN1 SLC16A3 RAMP1 PDE3B HPGDS ATP8B4 CD2 SLC2A3 SELENOM STK17A FES CAMK1 CD247 AFF3 PTGDR LYAR HLA-DRA GSN TMEM123 AGPAT5 RPS4Y1 MT2A MPG CIBAR1 LBH RIPOR2 MBOAT2 RNF213 EREG SAMHD1 PPP2R5C IL18 ARID5B DUSP2 HPGD GAP43 RNF149 PHTF2 CREM TNFSF8 XCL1 ZNF831 TSHZ2 LITAF COTL1 ARMH1 CSGALNACT1 ITK RPS17 HERC1 GNLY IER2 MACROH2A1 SH2D1A UGP2 METRNL SPAG1 GZMA RRBP1 RCAN3 LAPTM5 RAB8B GBP5 IL32 KIT MSRB3 TSPAN32 NAMPT HES4 TNFRSF18 IFI27L2 MSL3 PELI1 PBX4 RGS10 TCF7 FYB1 CHDH CAMK4 NIBAN1 ARL4A HSPH1 RHOB UPP1 PRDM1 MTSS1 THEMIS PRKCH CD55 EMP3 SEC14L1 TRAT1 FYN MAFF SELENOS FOXP1 IGFBP4 FBXO32 RUNX3 RNF19A RIN3 ARPC1B CD3E GPR171 PDE4B CDKN1A CD74 SEC11C SRSF7 PRR5 SEC11A GOLIM4 DDX3Y CST3 ARHGAP5 ITM2C RAPGEF2 CD28 RGS1 CHKA IPCEF1 BCL11B PTGDR2 CLEC2D ZNF331 NT5C TSPAN4 SELL TRABD2A SOX4 SFXN1 JAG1 ITGAM IKZF3 SYNE2 CD99 SPRY1 MEF2C GIMAP7 RORA PDCD4 MSN TLE4 GPRIN3 PPP1R9A SLC39A10 ISG20 GZMM SCART1 TOX2 FXYD7 LATS2 TENT5C GADD45G SOD1 CD7 CD63 SLC1A5 C1orf56 PLAAT4 CCR7 UBALD2 NCK2 TMEM273 IRAK3 LYN SYNE1 PTPRC TCIRG1 PLAAT3 PIM3 ASPH HLA-DPB1 ALOX5AP WHAMM HMGB2 PDE4D LMO4 TYROBP IL1R1 RGS16 NDFIP1 IL6ST OXNAD1 KLRB1 EEF2 SRGAP3 TESPA1 N4BP3 TLE1 CLIC3 DST MYADM CFAP36 NCALD GADD45A TARS3 SVIL PRDX2 GIMAP4 KCTD9 CXXC5 NCOR2 GSTK1 CFAP97 SOCS1 SAMD3 CHD9 IFITM2 CMTM6 FKBP11 SLC25A33 HSPA8 FCMR SESN3 ATF7IP2 CD3D LST1 GSPT1 ICOS TPST2 SSBP2 TC2N TRIM22 CD27 TTN AP3M2 RUNX2 SMCHD1 TEC MAL PLIN2 COL9A2 CTNNB1 CD4 LEF1 TGFBR2 IRF1 PPA1 MAF ITGAX VSIR HAUS3 CD48 HOPX TRABD CCSER2 SPINK2 SEC61B HES1 UBE2Q2 TAMALIN CST7 PPP1R14B FCER1G ZMIZ1 IGFBP7 UNC93B1 GLRX CCDC71L LEPROTL1 LTA4H NPDC1 TIMP1

Column: mmc3.xlsx-ILCs_of_blood_and_CRC_tissue-Unnamed_0; mmc3.xlsx-ILCs_of_blood_and_CRC_tissue-Unnamed_7
Genes (850): SOX4 HERPUD1 HIKESHI GPRIN3 CRIPT RRBP1 ICOS IVNS1ABP HSP90AB1 NEU1 TRAF4 RABGAP1L RHEB SDF2L1 CHKA EIF5A CALR CD96 TERF2IP TAGLN2 PPFIBP1 HSPB1 CYSLTR1 ANKRD28 AHR CCR6 TIPRL CKLF STAT4 NFKB2 RGS1 ITGB1 ENTPD1 LRRFIP1 REL IL18R1 RAB27A ETF1 NUDT4 IFITM2 CCDC117 C1orf162 HNRNPA3 CUL3 TIGIT ECH1 ABRACL AKAP5 SFPQ YWHAG BCL11B DUSP2 MAL ALOX5AP AHSA1 FAM177A1 TAP1 NEK7 CCDC50 HSPA1A ATP2B1 ZNF331 CD53 NDUFAF3 ODC1 SMCHD1 NFAT5 NOP53 PAK2 PDE4D EVI2A KLF4 RCAN3 RNF125 PPP1CB SERINC3 PARK7 CSNK1G3 TEC FES FABP5 EIF4A2 CD83 CD52 PDCL3 GSTO1 SMC4 RBBP8 EZH2 ANKRD37 LGALS3 ZFAND2A GPATCH2 INPP1 H2AZ1 LAMTOR5 DOCK5 PMAIP1 LAYN DDX17 PHF20L1 ADGRE5 NFKBIA CCT6A NR4A2 IRF7 KLF2 ATRX SMAP1 PKIB ARL4C TLE1 SAMD9 ERN1 ELAPOR1 ZFP36L1 GNG2 KLF10 EPSTI1 SATB1 ROCK1 BTG3 VMP1 NFKBIZ UGCG KLHL6 FLT3LG AREG EPB41L2 CXCL8 COTL1 H2AX CTLA4 PDE7A HLA-DPA1 AZIN1 GSPT1 ARF4 TP53INP1 OXNAD1 TSPO DENND4A RPL22L1 LMNA CCDC71L CALCOCO2 RGCC RPA3 HSPH1 NSMCE1 REV3L GNLY ARL6IP4 ARHGAP9 PTGER4 BCLAF1 NOP58 DUSP6 FKBP5 S100A11 KMT2C S100A6 FOSB GDE1 RASSF8 ITGB2 CST7 NANS ZEB2 CFLAR HUWE1 NFKBID NDUFB2 PXN CHD2 CDC14A SPART PRKACB CRELD2 PPP2CA BANF1 ITGAE RSRC2 CXCL2 NR3C1 DHRS3 GPBP1 WDR83OS CEMIP2 RALA PPP4R2 HLA-DRA ATF3 KIT HLA-DMA BAZ2B GADD45A TAF1D RASA2 OSTF1 PLAC8 SERPINB9 DNAJB11 RNF19A GBP5 TSPYL2 KLRD1 EIF3J C12orf75 GPR65 SIPA1L1 KRT86 RAB8B CHD1 MCL1 HNRNPA2B1 AHI1 SERINC1 RRP7A RHOC PSMC6 TARS3 TMIGD2 CDK2AP2 TXNIP UBE2D1 XBP1 ARHGAP10 ATP10D CAT YWHAQ SLC3A2 TLE4 RPS20 ST8SIA4 PIK3R1 SKI CELF2 ARPP19 SLC5A3 TMOD3 IFI44 FSD1 BST2 DHRS7 RNF115 EIF6 IRAK3 GZMM CHN1 SYTL3 HIF1A JAML SAT1 DBI PIM2 CIAO2B SLTM H1-10 AKAP13 TAF7 IKZF2 PCNX4 SAP30 UBE2H HIVEP1 CD81 CAPG MOB4 METRNL CDK6 G3BP1 TNFAIP3 STK17B PTPN22 PNPLA8 WIPF1 DDIT3 TIFA AKIRIN1 EGR1 CNOT6L RIPOR2 PPID SIK3 BRD1 IFITM3 STAM PTP4A1 YWHAH RAB11FIP1 ILF2 UCP2 HMGCS1 SEM1 NR4A3 ELOVL5 TNFSF11 GOLGB1 IL4R HSPE1 WHRN RBM8A PBX4 LTC4S SMARCA5 ABHD17B KLF6 AKIRIN2 N4BP2L2 HSPA9 HSPA5 HSP90AA1 HLA-DQB1 HLA-DQA1 ZCCHC2 ALDOC CD44 CCL4 EIF5 SNRPG SRSF6 KDM6B CCNL1 IPCEF1 RSRP1 SH3KBP1 GBP2 MRPL18 CD2 NIBAN1 MLF1 WSB1 SLC16A3 TSC22D1 FAM241A S1PR1 PSMA3 EMP3 CTNNB1 GLS BHLHE40 ZNF706 TMEM50A FYN MAP3K8 PFDN2 GOLGA8A SYAP1 CAST BRAF STAT1 DUSP4 ETNK1 CYTIP GOLIM4 ANKRD10 IL23R SF3B5 CLDND1 PHF20 ENY2 RIPK2 RUNX2 TNFRSF18 SKP1 MAPRE1 H2AC6 PGM2L1 JPT1 RPS17 CTSW H2AZ2 TRAF3IP3 PFKFB3 MANF BATF YAF2 CACYBP BUD31 ZNRF1 HNRNPU MAN1A1 ARRDC3 MT-ATP8 MRPL1 UBXN4 NABP1 DOCK10 UGP2 VEGFA SPPL2A ICAM1 TXN PET100 TMEM167A BRD2 STX11 SDCBP IKZF1 N4BP2 SRI MAP1LC3B TCP1 MOB1A IQGAP1 KLF9 NDEL1 SKAP2 TAMALIN HSPA8 ICAM3 IGFBP4 CEP83 PTGES3 HELZ UBB LUZP1 RASGRP2 POLR1F KMT2E SDC4 PRKAR1A GNAI3 TUBA4A DUSP10 RBMX DEDD2 KLF13 RORA SLC1A5 ATF7IP PPP1R15A ZC3H7A EREG SRSF7 CEBPD FOSL2 ATOX1 SLAIN2 TLE5 ISG15 UBE2S ELF1 DNAJB4 PAPOLA CDC42EP3 POLR2K RNF19B LPIN1 CD3G HOXB2 IL1R1 DEK C1orf56 G3BP2 RBMS1 CKS2 ATP1B3 IRF4 PRR5 LPIN2 IER2 ISG20 JMJD6 GIMAP7 IER3 CAPZA1 CTSH NFE2L2 DYNLL1 WNK1 RBM38 MRPL57 CGGBP1 NCOA7 RILPL2 PIM1 PRDX1 TPI1 MAP1LC3A NR4A1 RGS2 CRYBG1 PSMA7 GK EEF2 MYADM DHX36 BAZ1A ODF2L PRMT9 GLIPR1 HAVCR2 NCOR1 DCXR C14orf119 DNAJA2 PSMB2 RBM39 XCL2 OSTC MPV17L PPP1R2 CCT4 DOK2 CD38 CCND3 ALAS1 MAFF CHD9 LST1 HIPK2 PSMB1 RCSD1 LCP1 SNX9 SMAP2 H1-2 SSH1 HLA-DRB1 MORF4L2 AKAP9 GNA13 TNFSF13B NOSIP YWHAE P2RY10 CSNK1D ENSA SPRY1 MRPS6 VDAC1 CIB1 LIMS1 PRPF6 TNFRSF4 SEC14L1 TRAPPC2B TBL1XR1 SELENOS EIF1AX PHACTR2 EML4 PHPT1 HIPK1 MIS18BP1 LYST BACH1 C20orf204 CCT3 RAB9A SRGN RALGAPA1 SKIL EFHD2 MAST4 MGAT5 MFGE8 ANXA1 TRMT112 DDX3Y RPS6KA3 LTB ADAM10 NINJ1 UBE2B SNRPD3 RANBP2 KLF3 LDHB RPL17 CSNK1A1 NASP CD300LF TNRC6B JMY AGFG1 IL4I1 DNAJB1 TXK SRSF11 RALBP1 IFRD1 SQSTM1 STIP1 H1-4 FGFR1OP2 PCNX1 TARS1 CDKN2D BIN1 SEC61B RHOB SMIM3 TRAF1 ENPP1 RGS16 ZFAND5 STAT3 PAXBP1 MRPL14 HSPA4 TOB1 DDX27 ZBTB16 PDIA6 PHTF2 PTGS2 PPP2R2A SRSF3 GNA15 NUDC TAGAP ATF4 PLIN2 SPAG1 CFAP20 RAP1B NFIL3 GPR183 IER5 SMARCA2 TMF1 USP47 APP DDX3X NDUFS8 TUBB4B ATP5MC3 SSR3 RERE TIPARP SNRNP70 KAT6B MACF1 PSMA1 COPE IFI27L2 BCL2L11 TDG JMJD1C HNRNPC TEX30 GADD45G HSPD1 ARID4B FDX1 PLSCR1 UBL5 EZR RBPJ TTN ACTR3 ARHGEF7 UTRN NRIP1 RYBP PTPRC PSMD8 TIMM8B COX17 PTGER2 MLEC RAB10 ZBTB21 TNFSF4 CSRNP1 SERTAD1 PCDH9 CBLB CCL5 PSMC4 TOX2 SPCS2 COX8A IDI1 CHMP1B CHMP5 MRPL51 PPIF MPC2 TMEM208 DYNLT3 CARD16 INPP4B TMBIM6 MAPRE2 BCL2A1 SOD1 OAZ1 ATP6V0E1 EIF4G2 PPP1R12A DUSP16 PARP8 TNFRSF25 TNFRSF1B IQGAP2 SLA PSMA5 HSPA1B OTULIN GRAMD2B MACROH2A1 IFNGR1 UFM1 HMGB2 CA2 STK17A CCL20 SELENOT RUNX3 NAMPT S100A10 CMTM6 LDLRAD4 CTR9 FAM3C NMT2 JUNB PSME2 SH2D2A FKBP4 SOCS1 NUTF2 GPR171 DNPH1 PRRC2C RHOA CHORDC1 GABPB1 DDIT4 ZFP36 FKBP2 SMG1 ZNF267 CCDC107 SLC4A7 SESN1 DNAJA1 IFI16 PPP1R10 PHLDA1 KRT81 CD164 RAN LIMD2 CNOT2 DNAJB6 PDE3B NAA50 HLA-DPB1 KCTD9 COX7B ELL2 NDUFV2 PPIL4 NDUFB9 IFITM1 KLRB1 HSPA6 AHNAK SDR42E2 YPEL5 DNAJC1 GADD45B ZNF217 LY6E FAS PELI1 EIF4A3 HSP90B1 CCNG2 TRA2A ENO1 CCDC6 FURIN AGPAT5 LPXN HSBP1 CCNH SLC7A5 TANK TOP1 ATP8B4 TMEM156 CMC1 PCMTD1 CTSD PSMB9 HCST XCL1 NFKB1 DDX24 PDE4A REEP5 AFF3 CCT5 RAB21 GPCPD1 PPP1R15B SAR1B GLUL IRS2 PIM3 CD55 CCSER2 HNRNPK S100A13 CYCS TLN1 CREM RELB MCUB GSTP1 TOX PDIA3 TRIM22 HNRNPAB HNRNPF CLEC2B UBE2A HLA-DQA2 RAB5IF RASGEF1B CTSC ID2 CLK1 RESF1 PSMB8 BIRC3 ARMCX3 NOP10 VPS13C SLBP SELL DNAJA4 GSN CASP3 CRTAM CD48 POMP CEBPB CITED2 CD74 MPG SRSF2 SAMSN1 SRGAP3

Column: mmc3.xlsx-ILCs_of_gut_tissue-Unnamed_0; mmc3.xlsx-ILCs_of_gut_tissue-Unnamed_7
Genes (313): GADD45A RNF19B TIGIT REV3L CREB3 NFIL3 IRF4 SLC31A2 TRAT1 PTGER4 GRAMD2B PIM3 ARF4 EIF1AX RANBP2 PABPC4 SLC4A10 ICOS RETREG1 ELL2 FYB1 CTNNB1 WDR45B PPIG RRAD CD7 HINT3 RBBP8 PHF1 PPP2R5C CNOT2 CD3G SIK3 CYCS HSH2D PPP4R3A B3GNT7 TAMALIN PFKFB3 ARID5B SKIL TARS1 JAML SH2D2A SATB1 TSPAN14 COTL1 PDE3B PLSCR1 GZMA UBE2S IL1R1 TRAF4 CAT NKG7 IL32 H2AZ1 SYAP1 DCAF11 USP53 CYTIP HLA-DPA1 CCL4 IRF7 PAK1 IKZF3 EMP3 SEC62 TMEM123 DLL1 FES BCL6 PRDM1 NFKB2 IRF8 CARD16 IRAK3 ERO1B NUCLEOLIN BTN3A2 DEK ATP1B3 PRMT9 SPAG1 PNPLA8 MOB4 BATF KCTD9 DDX27 IFNGR1 RAP1B H4C3 FURIN KIT EML4 HLA-DPB1 IL4I1 CHKA SPINK2 GYPC SPART NCOR2 DDIT4 BZW1 MT2A PGGHG SMC5 CCL5 H1-2 GNL3 RNF125 ZBTB1 RNASET2 PABPC1 DDX18 S100A11 LST1 ZFAND5 PRNP TGFB1 RTN4 IL18R1 ELOVL5 LMNA HSP90B1 RNF168 G0S2 NR4A1 SQSTM1 NFKB1 CSNK1D KMT2E ANP32E SCML1 CHD1 CD3D RAB8B LAT EZH2 IFI27L2 UBE2M LY6E DHRS7 IRF1 CMTM6 CERK GPR171 FXYD5 ARHGEF7 BCL2A1 AGPAT5 AKIRIN1 GPR65 SPRY1 AFF3 CEBPZ ZNF331 HES1 DENND4A SRSF2 METRNL SELENOS PDE4A CD72 RIPK2 CST7 PRR5 TIPARP MAFF IFRD1 NR4A2 APLP2 ID2 PRKRA PYHIN1 TLE4 DST MMP9 ZNF165 CFAP298 IER2 HECTD1 DNPH1 CD3E YME1L1 EPB41L2 EZR PSTPIP2 RILPL2 CYGB CTLA4 ANKRD11 CTSC CD247 CRELD2 HSPA1A EIF5 DUSP4 ZBTB21 ACAT2 ARL5B TESK1 MAP3K8 MPV17L CA2 CASP3 CDC37 NRIP1 GNAI3 RAMP1 ZFP36 B3GALT5 BRD1 SVIL CXCL2 HNRNPUL1 ARID4B USP37 GIMAP7 HCST NINJ1 ABCF1 BRAF NFE2L2 DDX21 MIS18BP1 EIF4B RERE FAM177A1 KDM6B AREG MACROH2A1 COXFA4L3 S100A10 LCK POLR1F SCN1B PCNX4 NFKBID N4BP2L1 SLAMF1 BCAS2 SYNE2 CD83 VEGFA SPTY2D1 DDX3Y AMPD2 TLE1 CCR6 ANKRD26 RAB9A CEP83 SRSF6 RBM17 CALR CLEC2D MKNK2 CLCN3 REL GNA15 ICAM1 VPS37B CHMP1B SKAP2 SLC16A3 TMEM243 H1-4 PCDH9 ZFY NCOA7 PRR7 CCDC107 ZCCHC2 IRF2BP2 PSMB9 ARL4A CREM ZEB2 PRPF6 GZMM ABHD15 HES4 CSF2 RUNX3 JMY ETF1 TPM4 GADD45B NR4A3 HERPUD1 SLC41A1 PPIF BLOC1S1 DUSP2 LACTB CXCL8 BTG2 RELB FOSL2 OGFRL1 HPGD IL23R SDC4 RASSF8 CLEC2B SEC11A NEK1 AQP3 RAB21 BAZ1A AHI1 GDE1

Column: mmc3.xlsx-ILCs_of_blood-Unnamed_0; mmc3.xlsx-ILCs_of_blood-Unnamed_7
Genes (247): SLAMF1 DIP2A IFITM3 SYTL3 CD3D RGS16 PURB TAMALIN MT-ATP8 SLC38A1 REL LTB TNFRSF4 DYNC1H1 USP34 YME1L1 ATP2B1 HPGD ELL2 PIK3R1 MCL1 CD27 RNF19A BTG2 PET100 SRSF2 CEBPB AKAP13 XCL2 ZBTB16 SFPQ GOLGB1 ARF6 GNAQ TYROBP CEMIP2 CD69 GGNBP2 SOX4 HIF1A IQGAP2 SYAP1 PNMT IER2 TUBA4A KLF10 SKIL AHNAK TARS3 OSBPL8 SELENOS CCDC71L NASP AKAP9 HERC1 TSPYL2 KLRB1 IKZF1 CHD1 CUL3 SOCS1 CDKN1A CTSW CD55 RAB11FIP1 CD3G STAM DDX3X DNAJB6 KMT2E IL2RA FAM177A1 FURIN SRGN IFRD1 NFKBIA TEC PIM2 COTL1 HNRNPU TP53INP1 RPS4Y1 GADD45A FOSL2 RUNX2 AGO2 NOSIP RCSD1 RBM25 KLF13 HERC5 ZFAND5 ROCK1 IL18R1 ZFP36 RPS20 HNRNPUL1 KIT PIM1 AQP3 KCTD9 LCK CFLAR ODF2L JMJD1C ADGRE5 HIPK1 NUCLEOLIN HERPUD1 SATB1 FOXN3 PLAC8 XCL1 ITSN2 NIPBL ZFP36L1 BCLAF1 KDM6B SRRM2 PCNX1 MAFF ANKRD36C RB1CC1 RGS1 IRS2 GATA3 TLE1 MYADM SLC1A5 NFKB1 CASP8 BAZ2B FAM43A ERN1 RORA SLA SP100 AREG CD2 PREX1 GLUL BCL2 EIF4G2 CXCR4 PDE4D ELF1 GZMM MYH9 SPTY2D1 ANKRD44 PRDM1 NAMPT ANKRD28 SLTM ARHGAP5 DDIT4 NCOA7 ANKRD12 BIRC3 EIF5 ITGB1 SESN1 ARID4B TNFAIP3 IFITM2 SEC14L1 PARP8 PPP3CA RHOB MACF1 PCM1 IVNS1ABP IFITM1 RBMS1 TLE4 CRYBG1 CD3E ANXA1 PRRC2C IFNGR1 RGS10 RNF125 CDC14A EPC1 SRSF11 RPS6KA3 ZNF292 SMAP2 ARL4C TIPARP SRSF5 RBM39 NIBAN1 FOSB PTGER2 CELF2 KLF9 LMO4 KAT6B IDS RLF TXK NFKBIZ RRBP1 GOLGA4 METRNL MGAT5 PPP1R2 OGFRL1 SGK1 BPTF RUNX3 PHTF2 FKBP5 KLF6 LRRFIP1 SMCHD1 NKTR ANKRD11 TPR IER3 CD53 YWHAQ ID2 SKI BHLHE40 CCNL1 TNFRSF18 IDI1 NCOR2 LMNA VAV3 MAL PKIB ZC3HAV1 PDCD4 PER1 MAP3K8 TOB1 UTRN CORO1A PPP4R3A STK17B RESF1 CLIC3 YWHAZ SRSF3
